Paper: PMC10844410
Gene lists read by software from the paper's tables and supplementary files (Rummagene). Names were converted to human gene symbols, whatever the organism studied; row order is not kept.

Column: 12031_2023_2173_MOESM1_ESM.docx-0-Gene
Genes (26): ACVR1, ATRX, BCOR, BRAF, CDK4, CDK6, CDKN2A, CDKN2B, CIC, EGFR, FBXW7, FGFR1, FGFR2, FGFR3, FGFR4, FUBP1, H3-3A, H3C2, H3C3, IDH1, IDH2, KIT, KMT5B, KRAS, MAP2K1, MET

Column: 12031_2023_2173_MOESM1_ESM.docx-0-Gene_1
Genes (26): MYB, MYBL1, MYC, MYCN, NF1, NOTCH1, NRAS, NTRK2, NTRK3, PDGFRA, PEG3, PIK3CA, PIK3CB, PIK3R1, PPM1D, PTEN, PTPN11, RB1, SMARCA4, SMARCB1, TERT, TOP3A, TP53, TSC1, TSC2, YAP1

Column: 12031_2023_2173_MOESM1_ESM.docx-1-MOCA
Genes (18): ATRX, BRAF, CDK4, CDK6, CDKN2A, CDKN2B, CIC, DOCK3, EGFR, FGFR2, FGFR3, KRAS, MET, MYB, MYBL1, MYCN, PDGFRA, TERT

Column: 12031_2023_2173_MOESM1_ESM.docx-2-MMSE
Genes (17): ATRX, BRAF, CDK4, CDK6, CDKN2A, CDKN2B, CIC, EGFR, FGFR2, FGFR3, KRAS, MET, MYB, MYBL1, MYCN, PDGFRA, TERT
